Paper: PMC10562414 (part 2 of 3)
Gene lists read by software from the paper's tables and supplementary files (Rummagene). Names were converted to human gene symbols, whatever the organism studied; row order is not kept.

Column: 41467_2023_41893_MOESM8_ESM.xlsx-30min-Genes
Caption: Supplementary Data 4
Genes (1898): SRSF7 DNAJC13 GSTP1 PTTG1 NPLOC4 CFL1 RSL1D1 ILF2 C19orf25 EIF4H H1-3 MACF1 CORO1B SNX12 CANX AGRN CENPT FLNC HMGCS1 TAF15 CPSF1 GSTO1 ADNP DDX5 MRE11 PPP4C PPP1R35 MVD MAN1A1 ALCAM GDI2 VCP SCAMP2 EDC3 CTDSPL2 ZC3H14 CDC23 BCL7C CCT8 PACSIN3 HSP90B1 PDS5B RBBP7 TLE4 MOV10L1 EPN2 OSBPL3 HNRNPC RANBP2 IRF2BP1 MAPT TRA2A PITPNB SRM RPL3 PRRC2A MPRIP SORD MRPL14 PPP1R9A MLF2 CAPRIN1 ANKRD26 PGM2 SLU7 EIF3L H3C13 NELFE ESYT1 MDH2 MDC1 PSMD10 ELOC FLYWCH2 USP15 NDUFS1 CWF19L1 SYK TMED10 PGK1 NME2 ATXN2L LIMD1 HNRNPH1 PCBP1 SRRT SNIP1 SMPD4 TMEM126A NOP58 CDK1 TJP1 UTP20 SEC13 CLIP1 DDX55 H1-2 PI4K2A GCDH RPS7 ANXA4 HNRNPU SGPP1 CCDC124 CALD1 AGPS NCOR2 GFM1 SNAPIN BCLAF1 MKI67 EIF2B4 MAGED2 ACTG2 TCEA1 MED1 YTHDC2 PNN OXSR1 CDKN2A MAP2 FAM120A EPB41 CYB5A TERF2 AP3M1 ARPP19 TTC9C DDB2 TUBA4A PACSIN2 NUDCD3 DHRS4 UFD1 RPS8 SARNP GOLGA4 ZBTB48 MT1X UBE3A NOP2 SNRPB2 AK1 YBX3 NES DAP TMX1 ZC3H11A MACROH2A2 GFPT2 CALU MAP2K3 WDR62 SRRM2 MAP1B NUP155 ATG16L1 HADHA CHERP MIEF1 RPS5 AKAP5 PRPS1 RPL18 ATP5F1B CAMSAP1 RNF214 EEF1A2 CHORDC1 DNTTIP2 EIF4ENIF1 CHD8 MINK1 ACOT7 RMDN3 SYNCRIP POTEJ SCML2 FAF2 GSK3B EPS15L1 FGD1 OSBPL11 STOM RO60 KRT15 NUMB EIF4A3 SUFU ME2 SCARF2 DDX21 DDX17 TBL1XR1 IQGAP1 PCBP2 HSPH1 SUDS3 SLC35B2 CAVIN1 JPH1 HNRNPDL UBXN7 NUCKS1 CTBP1 HSPE1 RPS6KA2 SH3KBP1 GTF2I TLK2 GINS3 SAAL1 BRD4 POLE4 PSMD2 RCC1 CEP131 CAPZA1 EHD4 ENO1 TRAF2 KRAS PTDSS2 RNF114 RPA1 ZFYVE16 ARFGEF1 DCPS NUMA1 RBPMS LSM3 UTRN CBFB NECAP2 BPNT2 SDE2 WIZ GAK SLC25A13 HEXIM2 ATE1 NPM3 CDK11B BICD2 CNBP PRRC2C RFX1 POLR1A KAT7 TLN2 SYNJ2 ACO2 LPCAT2 ILKAP EPS15 CTTNBP2NL SLC7A5 ACP1 TOMM6 IRS1 PSMA4 ITPR3 USP8 CYC1 ADAR DMAP1 DCTN1 RAB14 METAP1 MTPN BACH2 NEK3 HIC2 ECSIT TOP1 BBX MYO1B RPS3 SLC4A1AP DDX42 PRPSAP2 BRAT1 PC NOP56 RALGPS2 ACAD9 GSE1 ANXA1 HYPK SRP54 PCBP3 NFRKB PPP1R3D H2AX ACSL3 NUDT1 SLK TMED9 SACS PPAT EPS8L2 PLPP6 TP53 UBXN1 PALLD SF1 MAP4K4 BAG6 CETN2 DNM1L ABI1 HAUS6 PRKRA PANK2 MARK2 SNU13 SLC25A6 ACTN4 TPT1 CKAP5 TALDO1 MYH10 KIF13B TFE3 CSDE1 RRBP1 CRTC1 LRBA PTMA PDLIM1 VPS26B MSL1 COPB2 PLEC PKMYT1 ATF3 NDUFB4 TRMT61A SRSF3 CLASRP ZRANB2 PAXX GTF2F1 YWHAB RAB10 IRF2BPL H2AC25 EIF2AK4 POGZ DEK TK1 OSBP TCF20 DIS3 HMGA2 ALDH18A1 BMS1 PDLIM5 NGFR AHCY VIM EIF4E RBM7 CD44 CENPB SRSF11 RAB11FIP5 PCNA GINS1 PPP1R15A PBDC1 TAB1 RPN1 POLR1H MRPL49 CDC27 RECQL MRPL53 POM121 NBN ALDOC MYO1C YARS2 G3BP1 NCBP1 PKP2 RB1 SCCPDH OPTN PRDX3 HADHB PGAM1 FARP1 DBN1 MYH4 ECI2 NCOA5 NKTR CARHSP1 C8orf33 GIGYF1 MSH6 HABP4 CNP INF2 TTC7B BAZ2A AASDHPPT SLC25A11 TAF6L CD276 ZNF768 ENSA PATL1 PKP4 GPAT3 UBR4 PARVA PDIA3 MARS1 MED30 NAA30 PRKDC UBE2J1 PSMA2 TOMM34 PFN1 MTOR IGF2BP3 NSD2 CHCHD3 RABL6 ZCCHC8 CSRP1 TOMM40 CLNS1A PTPN1 PAK1 UNG EEF1A1 CHCHD6 VAPB HMGB1 METTL16 USP5 FLNA MPST RTN3 CHMP4B TARDBP NDUFV1 NUP50 VDAC3 TOMM22 TSLIG2 MYEF2 NUP93 TOP2A MYO1A CREBBP MON1B CHD4 CAD CYCS PRKD1 CC2D1A TBC1D4 TPR ZC3H4 SLC25A32 ZC3HC1 BRAP PSMC3 CAAP1 SAFB2 CAND1 ANXA2 HNRNPA1 SPECC1L TTC33 SART3 SBDS NSFL1C COASY DDX46 PDLIM4 OLA1 CACYBP EPPK1 STK11IP SSRP1 TLN1 DDX39B P4HB MCM2 BUD13 TPX2 DPP9 TWF2 HNRNPA2B1 ZDHHC18 RAP1A BUB3 SUCLG2 HIRIP3 CAV1 ZMYM4 INPP5F TOM1L1 DDB1 RNASET2 COPG2 SMS STIM1 TRIM3 ALKBH5 MCM4 DDX51 RPLP1 CHAF1B SUMO1 RBM15B CIP2A GAPDH ERBIN ZC3HAV1 HDLBP BCR SDHB PPAN WASHC2A SBNO1 LDHA PKM RBM12 C2CD4C ALDH5A1 ISOC2 PAWR MECP2 HSPA1L PRKAG1 ACADSB AKR7A2 OTUD5 BCL9 NAXE CNN2 PFKP CEP55 WDR26 NUP85 MAP7 CBR1 SRRM1 EIF4G3 STX5 AMOTL1 NUP35 HSPB1 SERBP1 ACIN1 SBF1 PLEKHA5 NUP214 SNX1 CAPZB TBC1D5 DCTN2 TRIM28 SLC38A1 MTCL1 COG2 HPRT1 GMPS PRR12 LDLRAP1 WDR20 GTF3C1 DARS1 TRIP12 RUVBL1 RPL8 BRD2 RPP30 UAP1 PSMD4 MCM6 ETFA WAC OGDH POLA2 CCT6A CDC5L COPS4 AFF4 PNPLA6 KRT18 RPL29 SCAF4 FLNB MYCBP2 RNF213 PARN PPP1R14B SMC4 HEXIM1 RFC1 RRS1 TPD52L2 RALGAPA1 TRAPPC4 JPT2 NAP1L1 COL5A2 FNBP1 PPT1 YTHDC1 XRN2 FUNDC2 ARPC1A MIEN1 HECTD1 MAP3K2 HSP90AA1 EP400 PHRF1 CIAO2B COPS3 ZFP91 CCT7 NUDT19 MCCC2 RPS28 EXOSC2 CPSF6 ARFGAP2 PLIN3 EIF3I DDX1 FLAD1 PCCB UBA5 DPF2 CRYBG1 ZNF609 OTUD7B MAST2 TTLL12 DLD PCM1 MALT1 NRDC MYO9B PCIF1 EPB41L2 ARF6 PABPC1 NCAPH2 DHCR7 CDC50A PABIR1 NCAPG IGF2BP1 TIMM17B H2AJ EXOC4 EPB41L3 TFPT GNL1 EIF4G1 MICOS13 RBM39 MLST8 WRNIP1 HSPA9 CSE1L AKAP1 KRT1 GGH UBA3 NAA10 MYH9 HSPA4 SLC7A6 YWHAQ USP10 FIP1L1 UBFD1 EPN1 SEPHS1 PCYT1B TPM2 RGPD4 PSMD13 CELF6 PPIL4 HDAC1 NAMPT RAN EBAG9 NDUFV2 DDAH2 CDK4 ADSS2 VDAC2 LAMTOR5 TMA16 ARHGEF7 AFDN RPL24 HADH PPIG FBXO4 SPEN HMGXB4 PDPK1 MYO18A PSMD12 LSR PTBP1 ARAF COG4 ARFIP1 SYMPK SNX5 FDXR ACTL6A EIF4EBP1 CDV3 TASOR SSBP2 COQ8A HNRNPK CRTC3 PSMD3 ACLY EEF1D GSK3A CAMKK1 KANK2 SYNE2 BCKDHA NSMCE3 SNTB2 BCL2L13 LIMA1 TXNRD3 MARF1 MAPRE3 ACTBL2 GEMIN5 SMARCA5 CTNNB1 MTA1 NHERF1 GARS1 TSLIG3A RRP8 MAPK1IP1L MTREX CMTR1 EIF3A C11orf96 SRSF9 MYL6 DHX9 TLE3 CHAMP1 CD2AP PSMD1 ZBTB21 ITFG2 PFAS MTFR1L WDR74 NANS UFL1 EHMT1 RPAP3 AKAP12 ATXN2 PFKM EIF2S2 PRPS1L1 XPO7 HIBADH ARL3 ATP2A3 ANK3 TRIM25 PRPF8 NELFA ABI2 PARD6B METTL3 MON2 EIF3H EFHD2 DYNC1LI1 BRIX1 HSPA4L CAPN2 CCT2 XRCC1 SNTB1 GPALPP1 SSR3 EIF3CL ANXA11 AGTRAP LTA4H PEA15 GCLC SF3B1 RER1 CSNK2A1 ACAT2 SF3B3 HAGH ZYX TBL3 COMMD9 VDAC1 DENR PRRC2B MAT2A BAG3 IPO4 RBM17 ZKSCAN1 TOPORS PDCD10 USO1 PHKA2 SCAF1 SPAG9 PTGR1 CHTF18 CASC3 UNC45A KMT2D HSPD1 RBBP6 RAD23B TMEM65 NF1 KHSRP MARCKS MTMR3 ELF1 FAM169A DHODH PHF2 BLTP3A DNAJC5 JUP SMG9 TBC1D15 PUF60 CTBP2 TSC22D4 USP42 PLS3 CAMSAP2 TRA2B EIF3J SLC41A3 AKT1S1 EAF1 PABPC4 PPM1G HNRNPAB SLC6A15 STAU1 HMGB2 SUPV3L1 C2CD5 PDCD4 ARCN1 SMARCA2 EEA1 AAK1 CRTC2 ZC3H13 DPM1 HECW2 ZDHHC5 SCFD1 GRSF1 UBE3C MBD1 DYNLL1 PGRMC2 ARHGDIA ARHGAP17 TMEM201 KRR1 MAU2 CDK12 NKAP CNOT12 KCTD12 JUN CPNE3 SMARCA4 RRM2 CDK7 STAM SUGT1 RPL17 UGP2 MOGS LMNA PKN1 CLASP2 CSTB CALR NUDT3 CAST CCNY EPS8 ARHGAP21 YBX1 MCMBP RNF20 IWS1 ATF7IP HSP90AB1 SLC35H1 RABEP1 PTPN2 PDIA6 CYRIB PLRG1 PEBP1 ANKRD17 DSTN PXN RAB13 ENAH GAPVD1 UBA2 ABCF1 RHOC CGN TRAPPC12 H2AC21 DCAF10 CASP7 EIF5B WDR77 SNRNP70 FKBP15 GOT1 NIPBL CLIC4 COPS7A RPS6 AKAP13 NASP LUZP1 IPO9 ALG3 DPYSL5 CSNK2B HS1BP3 GLE1 G3BP2 RELCH PRDX4 ARHGAP1 CDK13 CAMSAP3 CSTF2 DCP1A BNIP2 NSL1 UQCRC2 ACSS2 CAPN1 FASN NDE1 MYG1 PUM1 FCHO2 ILF3 POLG AHSG PPFIA1 RASAL1 HEBP2 BAIAP2L1 ACTR1A ZFR RAB4A GPATCH8 PALM NCK1 PRP4K MCM3AP NT5DC3 RBM28 HSPA5 PARK7 PI4KB NDRG1 ASPSCR1 SETX CPEB4 RALY RAB11FIP1 SACM1L WDR11 ADD3 SLC1A5 TUBB2A AAR2 ALDH7A1 NUP98 PDHX TP53BP1 SUCLA2 UGDH TRAFD1 MSH3 H3C12 AP2B1 PPP1R10 MEPCE UTP15 TXN DCTPP1 MACROH2A1 SPTAN1 DHX29 DDX3X ZNF384 IMPA1 LMNB2 WDR36 SRCAP EIF5A LIMCH1 MAP3K7 ATRX SEC24C MIA3 ATXN7L3B LARP1 MRPL3 DACT1 ANXA5 CNOT2 MICALL1 STIM2 SIPA1 MSH2 ZNF185 ARID1A TRMT1L ADGRL2 PPP1R2 KPNA3 NAP1L4 CUL3 RANGAP1 NELFB NUP54 RIC1 MMUT ACAA2 H1-5 STRN4 HNRNPUL2 HELZ NONO ATXN10 EIF3M DNM2 PUM2 FOXK1 HK1 SLC25A3 IMPDH2 UCHL1 TBCB TTC1 MTX2 HTATSF1 EML4 FUS STOML2 CCNL1 CTNND1 MT2A PRKD2 SF3B4 PARG RBM15 PPP1R12C TM9SF3 SEC24B SAFB CDC42EP1 ZNRD2 CDKN2AIP SLC18B1 DYNC1H1 RPL5 HNRNPF SLC25A5 MATR3 ANKS1A CLPX SCAF8 PPIF STRN MAP4 SENP3 HDGF EIF2S1 TXLNA RBM12B MTMR12 ECHS1 HNRNPH2 HSPA1A TRIO TBC1D10B CLPB IARS1 KLC3 PSMB4 EFTUD2 SOD1 MTX3 SLC12A7 C1QBP RAVER1 PSMD14 AK2 BASP1 CIAO1 NFXL1 SRFBP1 PALS2 PPME1 CLTC WDR7 TPP2 GPN1 RAPH1 EIF3G SKIC2 GFER ADSL SRPK1 TUBB6 PML GAMT SNAP23 POLA1 KRT10 ABLIM1 PSMC1 RFC3 PPP4R2 RPLP2 FOXK2 RPL6 EEF1G ZNF638 OAT PCMT1 CUX1 PRDX2 SACK1H ARMCX4 PAAF1 ERP29 SRSF1 SEC22B HMGB3 SPINDOC APIP STMN1 AGFG1 IKBKG CTSC RAB1B CDK2 RPL12 PNISR CHAF1A BRD3 SIN3A AIP TPI1 RBM10 RBMX KRT8 PDHA1 UBE2L3 EZR APOC3 HMOX2 GPHN MSI1 RALBP1 NUFIP2 TKT RLF DDX39A RPSA DDX6 TUBB4B FSCN1 GATAD2B HSPA2 RPL7 GPN3 NAGK LRPPRC MRPS25 ICE1 FH HDAC7 TM7SF2 TXNDC5 SEPTIN9 PPP4R3A EPHX1 RSRC2 TMEM164 ORC5 DCUN1D5 FXR1 LYPLA2 GATAD2A ELP1 PGRMC1 TIA1 PSMB2 CARM1 APRT STK24 NEK1 LARP7 ACTN1 TAF12 TTC28 TUBA1C ATP2A2 EXOSC3 IMMT KYAT3 IGF2R GANAB NDC1 UBAC1 TRMT1 ANK2 TFB1M FLOT1 RAB12 BTF3 MSI2 SP100 SNRPD3 ABCC4 CD2BP2 ELAVL1 RBM14 TUBGCP2 HTRA2 ARHGEF2 ADD2 CAPNS1 NUCLEOLIN EIF2B5 ALDOA MRPS30 SUPT5H MRPL12 REPS1 PYGL PPA2 RCN1 MRTFB FUBP1 PDIA4 MTDH ZMYM2 PPIL1 SARS2 PARP1 CEP170 MVB12A CDK16 HSPA6 DTD1 FXR2 KIF5B FNBP4 RPS13 KPNA2 CDK5 ENO3 UMPS SIRT1 CCT5 WDR5 PSMC2 LASP1 SNRPA TFG LRRFIP1 STK26 EIF4G2 LSM14A ENO2 DAXX SNRNP200 CCT4 ATIC SCRIB ADD1 CLINT1 YTHDF1 PDE12 SUPT16H DIAPH1 PSD3 XAB2 SMARCC1 CLASP1 EMD DUSP10 MAPRE1 SAMD4B ERCC6L HNRNPL TRIP10 YWHAZ GSS PCNP NOLC1 STUB1 ARHGAP35 USP24 GTF3C3 RTN4 IFT25 PTMS ARHGAP12 GPSM1 SHISA2 LBR RAC1 STRN3 GPRC5C EMC1 HCFC1 ACAT1 GPS1 ARFGAP1 NUDT21 TUBA8 EXOC7 EIF3E ARMC10 TOR1AIP2 SNW1 ACTR3 MTHFD1 NFATC2IP TOMM70 NCAPD3 PHLDB1 SHMT1 ANP32A THOC6 DLST STK39 HARS2 CIZ1 PCF11 KMT2A PRMT8 EXOSC1 SZRD1 SNCA GNS PLAA FKBP5 NSDHL GPKOW KIFAP3 HSD17B10 UBAP2L GTF3C5 DIDO1 YAP1 EI24 VIPAS39 MZT2B FANCD2 RANBP1 SMARCD2 DDX50 NCAM1 SNX2 POTEI DSP ACOX1 XRCC5 CDC123 DPYSL2 OTUB1 DFFA ARMCX3 MAP7D1 CDH2 FYTTD1 DDX23 PDXDC1 NIBAN2 ZZEF1 SMN2 SUCLG1 SHMT2 UBQLN1 MYO5B PKLR MIF HACD3 TERF2IP PPA1 NUP107 TUBB3 TJAP1 JPT1 TCOF1 NAA15 EPRS1 ACTB MED14 HNRNPUL1 F2 SURF6 TMPO SARS1 KRT6B CCDC97 NME1 RPTOR RNF123 INCENP DKC1 RPL4 U2AF2 ARFGEF2 BAZ1A CKB BPTF DLAT SHROOM2 TBC1D24 PPP6R3 SDCBP LMO7 EIF4B KRI1 NUP133 ATP5F1A PCNT RNPEP ANXA6 SART1 CPT2 FHL1 PDZD8 SRC WTAP VPS50 QARS1 H1-10 MARCKSL1 SFN SMCHD1 MYL12B RPS27A NT5DC1 SMC5 YRDC MGST2 NDUFA10 HYOU1 DYRK1A CAP1 CEP170B RRM1 PHGDH PRKAB1 DCAF1 USP14 FLCN LMAN1 ZNF428 BAIAP2 ANAPC1 ACO1 MIOS SASH1 PPIP5K2 RPS17 SPTBN1 NUDT5 PPP1R7 FAHD2A TM9SF4 RPS6KA3 CCDC6 SLAIN2 APPL1 PAPSS1 PKP3 HNRNPM GTF2F2 ERCC5 CTPS1 SLTM KMT2C EIF4A1 AHCTF1 PAK2 MIPEP ACADM SNRNP40 CD9 YIPF6 RPLP0 URI1 LIG3 UBA1 TSC2 MTF2 MTHFS DCTN4 CDS2 PYGB COPA PRKCSH DNAJC2 KTI12 EEF2 C2CD2L RAB6D FKBP4 CUL4A NMT1 CLUH NUP153 MIDEAS KRT19 CUTA DENND4C PGM3 BDH2 SQSTM1 EMC3 SETDB1 SRSF6 WDR1 GRN WAPL CENPV SSH3 GPI SNRPD2 PYM1 YES1 PA2G4 ASRGL1 TARBP2 CNDP2 PPP1R12A UQCRC1 NAB2 CCDC8 RBM23 PAK4 FUBP3 ABL2 UTP14A RPRD2 VCL CENPA CFL2 PPHLN1 INTS5 KPNB1 AIFM1 RRP1B MNAT1 KTN1 SRSF10 RDX ANKRD13D LRWD1 MAP1S BCL10 MYLK ARHGEF12 PAICS POLR2A PPP2R5D NPTN STRIP1 SAMHD1 DCPH1 H1-4 PRPF38B POLD3 FSD1 USP47 ZNF318 ZMYND8 PYGO2 SIK3 HNRNPA1L3 RPL30 SLC16A1 FABP5 CTTN EEF1B2 PHF3 MDH1 GBF1 NUP43 AIMP1 HDGFL2 FAM8A1 PRKAR1A AGGF1 CAPZA2 IARS2 DBNL SAMD1 SMG1 ATP1A1 CCNYL1 YWHAE IDH3B GLRX5 ATP6V1B2 PI4KA RIF1 MCRIP1 KANSL1 WDR43 RPS20 SCAF11 NUP160 LMNB1 ANLN RSF1 PHLDB2 IRF2BP2 USP9Y RBM26 KIF1A SSB EIF2AK2 BZW1 NIFK POP1 GTF3C2 HSD17B4 RBM25 LEMD3 SF3A3 UTP18 SPAG1 PRMT5 GNB1 NKRF HUWE1 NIT2 KHDRBS1 RC3H2 RPS3A MYBBP1A AATF ZNF598 PSMA5 PHB1 DOCK7 SEC63 EIF4EBP2 PRPF19 EIF3B CYB5B TAGLN3 HNRNPA3 ABCE1 TTYH3 TUBB4A GLUD1 RPRD1B TACC3 HIBCH CCDC9 MRPS31 ACTG1 AMPD2 METTL2B ASH2L DPH7 HMGA1 C9orf78 DPP3 EIF3F VPS35 PPP2R2A PGAM5 MAP2K2 MCM7 ARIH2 SERPINH1 NCOR1 MOV10 STK33 STRAP EP300 PTBP3 PBRM1 SFPQ KIF18B COBLL1 WASHC5 TOP2B CDCA5 NPM1 MCM3 WASF2 PRIM2 RBM4 SIRT2 HMX3 CAVIN2 GID8 LIG1 AHNAK WDR44 QDPR SMARCC2 PPIA SMC1A FAM53C TMCO1 OGFR JADE3 KRT9 UQCRB SVIL TGM2 SFTPD EIF1 PSMB3 KLC2 THRAP3 IGF2BP2 SEC16A PSIP1 ITPRID2 PARD3 NME4 SPECC1 ITPR2 LDHB TJP2 BAD IRS2 EIF2A CCT3 TAGLN2 CRK HSPA8 SRSF2 ETF1 RPL37A LARP4 NCAPD2 ARHGEF11 KLC4 CCAR2 UBA6 TCP1 COPB1 ATP6V0A1 PDCD5 ITIH2 CS WBP11 UPF1 RRAGC YEATS2 PELP1 PAFAH1B2 CCDC22 BCAS3 RB1CC1 PPP2R1A TBC1D22A COPG1 H3-3B CABLES2 PRKACA SON SND1 PTCD1 PGM2L1 RRAS2 ZPR1 SNX9 UBR1 TOE1 TUBB RPL13 GSPT1 ZMYM3 BORCS6 MOB1B XPO5 H2BC5 CCDC86 BOD1L1 GFPT1 NSUN2 NUBP2 ATAD2 SEC23A RTCB ACAD11 PGM1 PDS5A USP9X EGLN1 PRDX1 TEX10 STK10 XRCC6 BACC1 H3-7 IPO5 TUBB8 TNIK SFXN3 RPL28 CAT OTUD4 SEPTIN7 DPYSL3 YKT6 SRSF4 RAE1 KDM1A EDC4 NHSL3 EMC2 TOR1AIP1 UTP4 NUP210 GORASP2 CCNK TBC1D9B POLRMT UBE2O CEP43 POTEF HSF1 ZC3H18 ZNF687 FBL RPS15 RPS4X PABIR2 SKIC8 NEDD1 SH3BP4 TNS3 TRAP1 MAVS ATP6V1G1 SEC31A HBS1L

Column: 41467_2023_41893_MOESM8_ESM.xlsx-60min-Genes
Caption: Supplementary Data 4
Genes (1890): ABL2 DCAF1 CNDP2 FLOT1 ARFGAP1 H2AX CAD ALG3 ZC3H13 TP53 PCCB MYH9 EPS8L2 RBX1 CHMP4B SFN LIMCH1 NGFR MOV10L1 NUCKS1 TLN1 TOR1AIP2 PKLR WDR11 SH3KBP1 HYPK FUBP3 DDAH2 USP15 STOM JPT2 DNAJC13 SNTB1 USP42 ARMCX3 MICALL1 MARS1 RPL8 UBXN7 TAF12 ENAH RIF1 ARIH2 DCUN1D5 RAB12 MDH2 TNIK DDB2 IWS1 EEF1G NSFL1C SPTBN1 EIF3B EPB41L3 GSTO1 POTEJ CDCA5 RRM2 ALDOA MACROH2A1 MAP1B ZNF687 PAWR ZNRD2 RPS20 DLAT CCDC8 PSMA2 TTC9C OTUD7B EFTUD2 C9orf78 POLD3 DHCR7 XPO5 MRPL14 RAB14 GPSM1 BCR MTCH2 RPLP1 BTF3 CLUH EXOC7 COPS7A CCDC86 HDGF TSLIG2 TPP2 EFHD2 ZZEF1 AGTRAP RBM12B QARS1 KRAS MAT2A WASHC2A RSRC2 CLINT1 SPECC1 WASHC5 SF3B4 HOOK3 CLTC SERBP1 CRTC2 PSMD4 RANBP1 PARK7 H3C12 CIAO2B NUP54 INTS5 PRDX2 CRYBG1 ARF3 PAXX ENO3 CAND1 MARCKSL1 EIF4E HNRNPK SURF6 PAK1 UGP2 EIF2A LTA4H HNRNPH2 LSM14A RRAGC SON OTUD5 SAMD1 CDK4 DPYSL2 EIF4EBP2 U2AF2 MCM3AP YBX3 CHD4 ACAA2 THRAP3 TOMM40 CIAO3 EEF1A1 GPI NAP1L1 JUP TBC1D22A HAUS6 YWHAQ DDX3X NAA30 ATIC NSL1 FOXK2 ARMC10 NUP35 DPM1 TUBB4B CCT2 NUDT3 TK1 IPO5 PSMD2 COPB1 RPL30 UBE3C AKAP1 TMEM126A RANGAP1 CCNY SBNO1 ARFIP1 PCNA ACADSB PPP1R3D CWF19L1 GPRC5C SSRP1 CHAF1A CUX1 CHERP AMOTL1 ELAVL1 CELF6 H3C13 ARFGAP2 PDS5A PHRF1 SYNJ2BP TJAP1 ARHGAP35 MED30 POLRMT EP400 SSBP2 TOMM34 UTRN CLASP1 MRPS25 SCAF11 FXR2 PFAS TTC28 PKN2 TRRAP EIF3E SPECC1L DDX55 GSK3B CAPZA2 RNPEP WDR26 ZC3H18 CRTC1 ERBIN DHX9 TPT1 TUBA8 RPS8 MSH6 EIF4A1 ENO1 MAP7D1 SPAG9 TRAPPC4 EGLN1 MTHFD1 BAIAP2L1 MNAT1 NRDC HMOX2 ADGRL2 SCAMP2 WNK1 MT1X DRG1 ABI2 POTEI RBM25 SART3 SCFD1 PPP4R2 UBA1 ZC3H4 PALLD MYG1 GAPVD1 DPH7 SAMD4B BCL2L13 PDPK1 TOMM70 H2BC5 PRDX4 CNOT12 PPP1R15A SBF1 TOMM6 SRCAP DPYSL5 NDRG2 ARID1A MTF2 CS AIFM1 GLUD1 MTPN KTI12 IPO9 SEPHS1 EIF2AK2 CEP43 SPEN SHMT2 HNRNPH1 MAN1A1 HNRNPL SMARCC1 BCLAF1 IDH3B CLPB FARP1 ELP1 ZFYVE16 ACSL3 RNF40 UBQLN1 RPRD1B AP2B1 MAPRE1 PPP1R7 NUMB MALT1 H2AC25 COPG2 SEC63 UQCRC1 EML4 ACAD9 URI1 PI4KB NUP153 APPL1 CCDC6 PYGL FDXR HSPA5 NME4 PRKRA PDIA4 SMS NONO EIF3I SCAF1 H2AC21 POLA1 SACM1L NUP214 NOP56 HMGCS1 ITFG2 PDE5A TRMT1 EBAG9 MAP1S PPP1R9A MRGBP SF3B3 MIA3 PARD6B YWHAE FAHD2A CYRIB IFT25 RBM15 PTMS YRDC VAPB PI4KA ADSL PSMB4 WDR43 CDC123 MVB12A PLPP6 CALR GTF3C2 GBF1 RGPD4 CAPN2 RNF213 TM9SF4 MSI2 BRIX1 SMARCD1 HTATSF1 DCAF10 MBD1 FNBP1 FCHO2 CTBP2 RBM26 IMPDH2 HAGH DFFA TCEA1 NDE1 PTGR1 TTC33 AHCY FKBP15 NT5DC1 DIDO1 SF3A3 SNCA SPAG1 GSK3A TFB1M CSTB PPP4C TUBB6 DCTPP1 NELFE USP9X ATF7IP CAMSAP3 FAM8A1 HNRNPUL1 RPL13 IARS2 UBE2L3 PCBP2 HS1BP3 TNK1 BOD1L1 ARPP19 IGF2R DPYSL3 CENPT UBR1 ZFR RAE1 SLC25A6 MTMR12 BCAS3 PARD3 HSP90AA1 EZR MARF1 CDC27 UTP15 UBA2 DENR HNRNPAB PSIP1 SREK1 SMPD4 TAF6L EXOSC3 CAPN1 DEK ANK2 H2AJ MYO18A UBA6 PKMYT1 IRF2BPL MARCKS SETDB1 EEF1B2 MIDEAS RC3H2 MTOR SLC35B2 CUL4A LARP1 CENPB RABEP1 SNW1 LPCAT2 AHNAK ENSA TACC3 GSE1 CPSF1 SHISA2 DCPH1 ZFP91 SRRM1 UBFD1 RPL7 GINS1 RBM7 ACADM CEP55 MSL1 DPP3 DYNC1LI1 HECA EIF4ENIF1 MVD EIF1 MTCL1 MPST ANXA4 SLC25A32 WDR44 SLC4A1AP ZDHHC5 PLS3 RAN YAP1 EIF3CL ACTN4 DNAJC19 PPIF XRCC5 BPNT2 GEMIN2 EEA1 PXN BCL7C OSBPL3 NOP58 BTF3L4 PCBP1 NUCLEOLIN STK26 SMARCA5 TXNRD3 ALDOC JPH1 MAGED2 CDC23 PNISR GATAD2B KRT9 NSUN2 PRIM2 AFDN AAR2 ERCC5 WRNIP1 CEP131 PKP4 H1-3 CD2BP2 CCNK TOR1AIP1 ANP32A LMAN2 DHODH HYOU1 SRP54 ARHGDIA EDC3 BASP1 CPNE3 PTTG1 OGDH AGRN ALKBH5 NME1 DDX17 SLC7A6 SAFB HNRNPU GTF3C1 UQCRB NIPBL MAVS CNBP SLC25A22 SMARCA4 FASN TBC1D24 LEMD3 MTREX MYO9B STOML2 CNP FLAD1 ZMYM4 PHLDB1 TAF9B WTAP ZNF385A SHROOM2 CREBBP RPS23 JPT1 ATP2A2 G3BP1 CDK1 NFRKB PCMT1 ADD2 PGRMC2 PACSIN3 G3BP2 EPB41L2 PABIR1 PEA15 KRT19 PPP1R14B SNRNP200 PUM2 EPRS1 GCLC NCAPD3 TSC2 SEC22B STRN3 CSE1L EIF4G3 ZRANB2 STRN4 METTL16 AFF4 PPP2R2A PARVA HSPE1 TCF20 SF3A1 NCAPH2 MMUT LUZP1 RPTOR KLC3 YEATS2 CAMSAP1 MED14 DSP GEMIN5 TPX2 UCHL1 MT2A RNF20 ZCCHC8 EIF4EBP1 PPIG DDX51 PCBP3 PRDX1 GTF2I ZC3HC1 KHSRP RBM12 STAM SLU7 ARL3 ENO2 NUMA1 STK39 SRSF6 PLCG1 XRCC4 CRK CDK13 ASPSCR1 LDLRAP1 FUNDC2 USP8 SYK METTL3 EXOC6 TRMT1L KHDRBS1 ANXA5 MAP4 SRSF3 AARS1 RASAL1 MIF CHAMP1 JUN GNB4 ACTBL2 PTPN1 EDC4 KLC2 PCNT PRKDC ATP5F1B DDX50 ETF1 MAP2 NF1 ZNF384 SPINDOC FLNB WDR74 LAMTOR5 MPRIP PPP1R10 AIP ARHGEF2 TXLNA EIF2B4 SIPA1 VAMP2 NELFA CSNK2A1 ATP6V1B2 EAF1 NUDT21 PKN1 PRPS1 ORC5 ZMYM3 PPP2R5D LIG3 PPA2 PRKACA SCAF4 PRDX3 SMCHD1 GIGYF2 CENPV RTN4 CKAP4 TMED10 TOP2A PPT1 NUP98 TCOF1 BAG6 NFATC2IP COBLL1 WASF2 RPS6KA3 CAST NHERF1 PRPF19 RPL18 RPL28 CCDC9 FH CDK11B BUB3 TRUB1 FAF2 STIM2 MIEN1 ANXA1 EIF4G1 STUB1 PRKAR1A SNU13 ATXN7L3B HSPA1L AKT1S1 TBL1XR1 ACO2 PNPLA6 SMARCD2 TPI1 KLC4 YWHAB CARM1 STAU1 HMGB2 FGD1 CCNYL1 CLPX CD9 PTCD1 GCDH GPS1 DCPS ARFGEF2 CALU AIMP1 DDX5 TBC1D9B DNTTIP2 NPM3 IRF2BP2 SUCLG1 DDB1 MAP3K7 MGST2 IGF2BP2 RAB11FIP5 KRT8 MTA1 CLASRP TAGLN3 UFD1 TRAF2 HPRT1 RBMX ANXA2 GLE1 CD276 SLC7A5 CEP170 ZNF768 ATP6V0A1 TMEM245 GFPT1 PDLIM4 MDH1 ABI1 UTP18 CAV1 TUBB8 LYPLA2 SARS1 SFTPD TTLL12 PPIL1 NDUFV2 SEPTIN7 LACTB2 ACP1 CFL1 PITPNB KANK2 CCDC97 PGM1 IPO4 MCM2 NUBP2 RCN1 IKBKG CIP2A COG2 FARSB CHD8 ACAT1 TXNDC5 TAB1 SF3B2 CBR1 ABCC4 BLTP3A TAF15 C2CD5 HIC2 LRBA CAVIN1 ERCC6L KIF2A RBM23 RPS7 TLE4 PDLIM1 GTF3C4 PSMB3 MYO1A SYNRG CCT3 SAMHD1 MACROH2A2 TMX1 OLA1 GIGYF1 GNB1 CYB5B PARG VPS35 ESYT1 RELCH HNRNPDL STRAP TBC1D10B RALBP1 LDHB DDX21 SLC38A1 MACF1 ANKRD26 RSL1D1 NAA10 TMA16 CASC3 SGPP1 PPP6R3 SRSF7 SNRNP40 UTP20 PLEC CSTF2 HSPA9 VIM WDR20 COASY MYH4 CYFIP1 PCM1 TJP1 LASP1 EIF2S1 NANS BAZ1B DNAJC5 NUP93 RBM14 LMO7 EPN1 TRIM25 SAAL1 LARP7 PSMD12 SEC31A PABPC4 ITPR3 LEO1 UTP14A GAK PYGB PBDC1 ELF1 RPL4 CAT NAMPT ACO1 ABLIM1 ACOX1 DYNC1H1 CEP170B EIF4G2 PSD3 KPNB1 ARPC1A CHTF18 MKRN2 PGAM1 FLYWCH2 IMPA1 TWF2 ZNF638 HABP4 RAB13 MCRIP1 ZC3H11A USP24 PSMD1 EIF3H SKIC2 RER1 FLNC RPS6 SH3BP4 PLRG1 PYGO2 ADAR DKC1 YARS2 TKT MTHFS HIBADH PRPSAP2 DCTN2 NELFB RAB10 PRKCI VPS26B CAMSAP2 ARMCX4 TOMM22 RBM4 BAG3 ATE1 SDCBP PRP4K PCYT1B VDAC1 SRRT HADH SHMT1 SCAF8 DENND4C SNX9 GPN1 XRCC1 ADD3 FBL HDAC1 BRAT1 MARK2 HSF1 MAP2K3 HMGB3 UBE2O SFPQ MYCBP2 GAMT CYCS TTC7B MED1 KANSL1 ZNF318 CABLES2 ATXN2L TRAP1 C8orf33 TASOR RBM28 APOC3 VIRMA RNF114 RMDN3 GINS3 ILKAP PDXDC1 FANCD2 MON1B ASRGL1 PFKP CDK16 MOV10 ACAT2 CDC50A H1-10 RPS28 SNX12 CLIC4 RFC3 PPP1R12A NPTN RBM15B PSMA5 RAC1 MLF2 TRIM3 HSPA1A TUBB3 PRKD2 TACO1 KRT18 RAD23B SQSTM1 TFE3 VIPAS39 BAIAP2 DLST NCOA5 SLC35H1 CLASP2 SRRM2 ATXN2 C19orf25 ARAF PPFIA1 CHCHD6 FAM76B COQ8A LAMC1 CUL3 UNG SLC41A3 EHD4 RHOC EP300 ADD1 PCNP CFL2 COL5A2 HIBCH NIFK SLC6A15 PGM2 RPAP3 H1-4 POLD1 TERF2IP SKIC8 MYL6 TBCB MCCC2 NCAPD2 FLNA RSF1 FKBP4 NSD2 TM9SF3 POLE4 SSH3 MTDH MYLK EWSR1 HCFC1 SAFB2 MTFR1L NES SNX2 NOLC1 YTHDC1 CENPA TNS3 SYNCRIP TLK2 MTX3 SUCLA2 BRD3 NMT1 STRN UBA5 ACIN1 HNRNPC NCK1 RBM33 USP9Y UBR4 STT3B SMN2 RPRD2 CCAR1 DYRK1A NKTR TBC1D15 WAC PSMB2 PRKAB1 RPL17 GPATCH8 SBDS HNRNPA3 AAK1 FAM169A SIK3 ARHGAP1 EIF2AK4 PHLDB2 CCT5 ATP1A3 MAP2K2 HECTD1 PTPN2 ACTR1A SNRPD3 PAAF1 HSP90B1 TUBB4A ATP1A1 TRA2B MRPL53 RFX1 SLTM PPM1G LMNB2 COPS4 RPS13 MCM7 SLC25A11 PALM EPS15 KPNA3 VDAC3 POGZ TLN2 BNIP2 BRD4 POLA2 MAP4K4 DLD SRSF4 PPP2R1A GATAD2A ZNF185 AMPD2 NUP62 SMC1A PGK1 ZNF598 PSMD3 SLC25A5 LAMTOR1 GNS PLPBP SENP3 CD44 MDC1 NKAP CYFIP2 SETX LRPPRC PSMD10 RPL29 ACLY RAB4A CSRP1 MYBBP1A KRI1 HSPA6 TP53BP1 TJP2 ARHGAP17 NKRF APRT CCAR2 JADE3 DCTN1 GOLGA4 RALY CTTNBP2NL GTF3C5 SFXN3 PTMA ANKS1A YBX1 TARBP2 TOP1 ZC3HAV1 PSMD11 WDR5 FUBP1 RBM17 NDUFA10 RRAS2 CANX CAPRIN1 HNRNPF MSI1 DDX39A RPA1 RRP8 SNX5 MCMBP CMTR1 PYM1 UPF1 UBXN1 ARHGAP21 WDR36 PPIL4 DPF2 R3HCC1 SEC16A PACSIN2 EIF5A EEF2 SUPT5H ASAP1 RPL24 KIF18B PPP1R2 SYMPK TSLIG3A SYNJ2 PPAT EIF3G CCT8 CSNK2B MCM3 HSPA8 NUP50 KDM1A SCRIB CYB5A CKAP5 ARHGEF11 NAA15 GTF3C3 FAM120A MIEF1 XRN2 SRC PSMA4 SORD NCOR1 CC2D1A EIF3J PELP1 HNRNPUL2 DDX6 NEK3 PRRC2B H3-7 PPP1R35 PNN FYTTD1 TXN TMEM201 SCML2 PRKAG1 CLNS1A NCOR2 DOCK7 PHGDH SARS2 FUS STK11IP TMEM164 TM7SF2 TMEM65 PRRC2A POLR2A ZDHHC18 DLG1 NDRG1 REPS1 MAU2 DAXX EMC1 COG4 AGFG1 DCP1A GPKOW GTF2F1 EPB41 PANK2 PDE12 EIF4A3 SRSF11 TUBGCP2 RALGAPA1 DDX42 PFKM CTDSPL2 MRPL49 MAPRE3 ERP29 TOM1L1 RAB1B RPS5 PSMC1 MAP3K2 IGF2BP1 GAPDH METTL2B CDKN2AIP BCL10 LDHA EIF6 SART1 UNC45A BUD13 PKM MECP2 TRIP12 ATP5MF POTEF SNX1 RALGPS2 ICE1 H1-5 WDR62 USP10 FEN1 HDGFL2 NHSL3 SPTAN1 EIF4H APIP ATG16L1 GPALPP1 SMARCC2 SEC61B POLR2D ARHGAP12 MTMR3 PDLIM5 WBP11 KIF5B SMC4 BRAP PUM1 IRS2 PTGES3 PABPC1 VCL DSTN PAK4 NFXL1 SDE2 TMPO RPS3 ACTG1 PTBP1 AKAP13 TALDO1 PALS2 GFPT2 SP100 SF3B1 RB1CC1 MRPS30 NCAM1 TEX10 HMGXB4 RTN3 BACC1 BZW1 TOPORS UBE2D4 RPS17 RPLP2 MEPCE RFC2 ALDH7A1 COPB2 DHRS4 LRWD1 KTN1 USP14 VCP CETN2 EXOSC1 EPS15L1 PRKD1 OSBPL11 ZBTB48 ILF3 DACT1 HADHB STK24 TRAPPC12 MRPS31 SLK NAP1L4 SOD1 SLAIN2 C2CD4C INPP5F GPN3 OPTN SVIL P4HB PAICS EIF2S2 CCT7 ZMYM2 BORCS6 SKIC3 BICD2 SEC23A GOLGA3 SUPV3L1 CAP1 NUP85 DDX1 TBC1D4 HSPA4 FHL1 OGFR GRN ATF3 BDH2 ECHS1 SMG9 SNTB2 ARF6 AASDHPPT UFL1 FNBP4 BMS1 EEF1D CDS2 BCL9 PARP1 WDR77 ATP6V1G1 KMT2A SNIP1 PTDSS2 RPS3A RFC1 MZT2B KMT2D MYEF2 ITPRID2 HEBP2 HSD17B4 RPS6KA2 PLIN3 SDHB PCF11 GARS1 EIF5B BAD YTHDC2 CDKN2A EXOC4 PGM2L1 SNAPIN PPIP5K2 LMNB1 NIPSNAP2 ANKRD13D GSPT1 SASH1 MON2 SNRPB2 PRPF38B AKR7A2 DUSP10 ANK3 SLC25A3 SSB PDHA1 EIF2B5 COPG1 GANAB RNF214 OSBP TRIO DNAJB11 PRMT5 DYNLL1 MCM6 SNAP23 PKP3 DCTN4 XRCC6 DPP9 RAVER1 ANLN IMMT TFG OXSR1 EMSY FIP1L1 INCENP TPM2 CDC42EP1 SACK1H DARS1 FSD1 HSPD1 AATF RBM34 HSPA2 TBC1D5 UBE2J1 SUCLG2 SRSF9 PC KCTD12 SCARF2 YWHAZ SRSF2 RBBP7 WDR7 SYNE2 CTPS1 PGAM5 HMGB1 EPHX1 RPN1 TTYH3 PDCD4 UBAP2L EEF1E1 CDK2 PDIA3 MAST2 KRR1 CAPNS1 CAVIN2 HELZ NEK1 FAM53C SUFU ACTL6A CAMKK1 SND1 CNN2 PRPF8 QDPR KRT15 PSMC6 DIAPH1 BPTF STIM1 DMAP1 TRIM28 RECQL GTF2F2 TIMM17B PRPS1L1 CUTA LIMA1 SNRNP70 ATRX PABIR2 MRE11 SUPT16H NPLOC4 MAPT AHSG IRF2BP1 PPHLN1 PFN1 PRRC2C UBA3 CHAF1B CBFB MSH2 EIF3F TUBA1C CTBP1 RCC1 FSCN1 RBM39 UBAC1 NASP ACTR3 TPD52L2 SCCPDH CALD1 SRM RDX TRA2A MLST8 NBN H1-2 RPL5 PDCD5 ACAD11 CNOT3 ARFGEF1 PHKA2 U2SURP PLAA TRAFD1 DDX39B DTD1 BCKDHA TOP2B ACTG2 AK2 TTC1 HARS2 PTBP3 CCDC124 HNRNPA1L3 PARN ETFA THOC6 EPS8 HIRIP3 SRSF1 PKP2 RBM10 HBS1L STRIP1 CNOT2 CHORDC1 PAK2 GDI2 IGF2BP3 HEXIM1 PHF3 RPL37A RUVBL1 CGN KIFAP3 ZBTB21 RRS1 COPS3 HECW2 CKB PLEKHA5 BACH2 ABCF1 GPAT3 GRSF1 PCIF1 MCTS1 RAB11FIP1 MRPL12 NSDHL ADNP COPA RABL6 EPPK1 LIG1 RPLP0 TMED9 PGM3 KIF1A MICOS13 PRR12 HSPB1 PSMD14 WAPL ATP5F1A AGGF1 PAFAH1B2 SNRPA CAPZB C11orf96 LARP4 ZMYND8 PSMD13 TGM2 RB1 LBR EXOSC2 ZPR1 MKI67 ZNF592 BBX SZRD1 EIF3M CHCHD3 TAGLN2 POLG SMARCA2 OTUB1 CTSC C2CD2L ISOC2 AK1 MIPEP ZNF609 HEXIM2 RNASET2 RLF NUP210 KIF13B NUP160 ALCAM CDK12 PPAN SIRT1 MYO5B VPS50 NIBAN2 MOB1B CLIP1 PAPSS1 NUP155 SF1 MATR3 ACSS2 HSP90AB1 DNM1L SMC5 SLC35E1 HMGA2 RPSA DNAJC2 SRPK1 CD2AP RC3H1 BRD2 CASP7 RRM1 STK33 STMN1 PHF2 RRBP1 PML HK1 PHB1 SLC12A7 NCAPG SARNP NUDCD3 CPSF6 SMG1 HSD17B10 HMGA1 CPT2 NDUFS1 PDS5B PSMC3 NUFIP2 ANKRD17 ITPR2 POLR1H FKBP5 DDX54 BRI3BP OAT PRKCSH PDZD8 GOT1 LCOR FOXK1 ZC3H14 KAT7 EMD SUDS3 DDX23 YKT6 BAZ1A HNRNPA1 LSR AHCTF1 DDX46 UQCRC2 PPIA TOE1 CDK7 MTX2 RRP1B SUMO1 KPNA2 GID8 DBN1 RBBP6 GGH ZNF428 KMT2C NOP2 ASH2L HUWE1 TUBA4A USO1 ARHGEF7 CSDE1 RO60 AKAP12 EI24 RPS27A SRFBP1 SLC16A1 INF2 CDC5L IQGAP1 HSPH1 CDV3 GIT1 EIF4B AKAP5 MYL12B SRSF10 TCP1 LMNA BAZ2A PDIA6 NUDT19 NAGK SH2D4A TLE3 ANXA6 HSPA4L ZYX SEC24B NDC1 PSMC2 RANBP2 TIGAR CPEB4 NUP107 CTNND1 POLD2 PA2G4 USP47 PPP1R12C USP5 STX5 IARS1 TUBB8B CTNNB1 DAP TRIP10 ERGIC1 LRRFIP1 NIT2 CRTC3 DBNL GSTP1 KRT1 NPM1 SH3GLB1 DNM2 ZKSCAN1 PPP4R3A TFPT PDCD10 PPA1 TPR PBRM1 OVCA2 MYH10 HNRNPM ACTB ANP32E NSMCE3 UBE3A PI4K2A ACOT7 RPL12 IRS1 TUBB GLRX5 SEPTIN9 CTTN PATL1 RPL3 STK10 UMPS FABP5 FLCN QSER1 ATXN10 CCNL1 CDH2 KRT10 ESYT2 GORASP2 RAB5B TSC22D4 DIS3 NFIB RAP1A RPS15 WIZ HADHA CDK5 HTRA2 GMPS ABCE1 MCM4 FXR1 C1QBP GFER ILF2 HACD3 CARHSP1 RPL6 TERF2 NME2 VDAC2 HNRNPA2B1 UGDH SEC13 SLC1A5 HDAC7 EEF1A2 SNRPD2 ATAD2
